Source: Rummagene, which extracts columns of genes from supplementary tables. Genes are given as human symbols even where the study used another organism, and not in the table's order.

Genes (6): APEX1, BUB3, HBD, PRG3, PSME1, PTPRJ
Column: ijms-22-00226.nxml--UniProt_Name
Caption: **Table 6**  Proteins downregulated in ERT-treated versus untreated MPS IVA patients. Proteins considered dysregulated are those with a p-value < 0.05 and a fold change (FC) > 1.4ERT-bLRC59PTPRJRNAS2PSME1APEX1HBDBUB3PRG3

Paper: PMC7795692
